Paper: PMC13728132
Source: Rummagene, which extracts columns of genes from supplementary tables. Genes are given as human symbols even where the study used another organism, and not in the table's order.

Column: 41698_2026_1599_MOESM3_ESM.xlsx-Sheet1-200_most_upregulated_genes
Genes (200): MMP11, PTPRZ1, TGM1, HOXC13, GABRQ, KRT17, FOXN1, DSG1, DMKN, SCD, ADAMTS20, TMEM40, MAL2, PPP1R14C, IL1A, HOXC9, KRT5, LY6D, TGM5, CD109, HK2, KRT16, WDR72, CYP19A1, SERPINB5, DAPL1, DSC3, RAB25, PROM2, ADH7, FABP5, PPP2R2C, CALML3, PLA2G4E, CRYBG2, CASP14, CRCT1, RAB38, TMPRSS11E, GBP6, RIMS2, SPRR4, DUOXA2, LAMB3, FGFBP1, FAM110C, P2RY1, KRT75, GPR87, HOXC6, SH3RF2, HOXD13, DQX1, USH1G, PKP1, IQGAP3, TINCR, TRIM29, IRF6, CDK1, HR, SPINK5, SACK1B, ADGRF4, LGALS7B, FERMT1, KRT6A, ABCA12, SPRR2A, KLK13, CNFN, SPRR2F, GSDMC, DUOX2, IL36G, SERPINB13, PERP, OGDHL, GJB6, PRRG4, SACK1A, LAD1, SBSN, NECTIN4, TP63, RAET1L, GJB3, IFI27, CEP55, ANLN, LYPD3, SPRR2D, PI3, SDC1, S100A2, IRX4, S100A8, GJA3, NECTIN1, MAB21L3, GRHL3, KPRP, ESRP1, CSTA, PLA2G4F, CBLC, S100A16, SLURP1, PBK, IL1RN, GJB5, HAP1, PTHLH, FETUB, FAT2, RHCG, EVPL, HES2, HS6ST2, ADM, CXADR, HAS3, PAK6, F2RL1, OR13H1, ARHGEF4, BNC1, HOXB7, DSP, OVOL1, SPRR2E, KRT13, SLC15A1, RHOV, NKX2-5, SACK1C, S100A7, CERS3, ANXA8L1, HOXD10, KLK7, MELK, KRT6B, CLDN1, TNNT1, KLK10, CLCA2, SACK1H, AHNAK2, WFDC5, ROS1, HOXC10, CSTB, AKR1B10, NEK2, A2ML1, DSG3, VSNL1, CYP4F11, S1PR5, SFN, GJB2, HSPB1, TTK, KRT6C, KRTDAP, S100A11, SCEL, IVL, E2F7, TMPRSS11F, HOXC11, S100A9, KRT14, SPRR1A, TNNT2, ANXA8, DSC2, KLC3, TP53AIP1, EFNA3, IL36RN, CCNB1, PKP3, TACSTD2, S100A7A, ZIC2, POTEF, CDH3, BMP7, NKAIN1, CYP4F3, CKAP2L, SPRR1B, PGLYRP3, ALDH3B2, ALDH3A1, SPRR3, S100A14, JUP

Column: 41698_2026_1599_MOESM3_ESM.xlsx-Sheet1-200_most_dowmregulated_genes
Genes (200): CD180, ZNF385D, CNTFR, PEG3, MYOCD, FCRL2, RTL1, PRELP, TNFRSF13B, SELP, C2CD4B, SCARA5, ERBB4, ZMAT1, TSPYL2, LMOD1, GFRA2, CHRDL1, SHISA8, GPR17, SLC13A2, FHL1, PTGER2, IRX1, MAP1LC3C, MFAP4, CD79A, ENAM, WSCD1, ADRA1A, LYZ, BEND5, P2RX5, GRIK3, EBF3, ADH1B, MGAM2, SFRP4, IGLL5, ODAM, SLC5A8, CLEC9A, SRL, CD22, MS4A1, NR3C2, LRRC4C, ADGRB3, NNMT, TLL1, ADRA2A, TNFSF8, ZNF208, KRT7, SUSD5, KIF19, DES, LY9, PLCXD3, FGF10, PI16, ITIH3, KCNT2, REM1, ZNF831, ACKR1, CACNA1G, NUGGC, AQP7, CADM2, SLC16A12, LRRC26, BEND4, MMRN1, KCNA3, BLK, CR2, PAK3, CD79B, GASK1A, DDIT4L, FDCSP, MUC5B, ZNF454, FOLR1, NPY1R, SLC4A1, CD19, TCEAL2, CLU, PLA1A, SHISAL2A, SCGB3A1, FCRL1, CXCL12, KIAA1755, SLITRK5, ENPP4, INMT, KANK4, RSPO1, AOX1, FCER2, SORCS1, BMP5, TMEM119, CCL21, KLHL14, FCRLA, GFRA1, FHL5, PTGER3, NTNG1, FAM107A, KLF2, C11orf21, ZBTB16, LCN10, EXTL1, SYNPO2, NTRK3, CFAP91, ZSCAN18, CBLN1, NIBAN3, GIMAP1, FRZB, BPIFB3, PTGDS, DMBT1, MEOX2, ENPP3, PPP1R9A, PCDH9, TENT5C, OXT, LAX1, CADM3, AGTR1, MUSTN1, GALNT16, CCL19, JCHAIN, NCAM1, PGM5, USP44, CLEC3B, SORBS1, RIC3, PLXNA4, RANBP17, PPP1R16B, CNN1, HIF3A, TNXB, NR4A3, CHRD, TMEM132C, C6orf58, STATH, SLITRK4, TAGLN, SERTM1, FCMR, MYH11, RASGRP2, AKR1E2, TMEM108, C7, SCN7A, NR4A1, COL19A1, ABCB1, MPO, GNG7, DDI1, FLT3, GRIN1, RTN1, ATP2A3, ATP1A2, ADAM33, PARVG, NXPH2, LTF, TBX21, WDR17, PKHD1L1, GALNT15, SH2D1A, FOSB, AFF3, GPM6A, FGF7, EMCN, PTH1R, PNMA3, UNC13C, FCRL5, HMGCLL1

Column: 41698_2026_1599_MOESM4_ESM.xlsx-Sheet1-inverted_papiloma
Genes (400): PLA2G4E, GABRP, EXTL1, RASGRP2, PGLYRP4, MYH14, ITIH4, KRT1, TSPAN8, GPM6A, HIF3A, MAB21L4, BMP7, AFF3, CXCL12, LIMS2, ARHGEF15, KRT13, IL1RN, DUOX2, PI3, APOA2, HBA2, S100A8, CRNN, TMPRSS11E, SOD3, GRHL3, MYH11, CSTA, TRIM7, TMEM163, SLC2A3, GBP6, CNN1, KCNA5, SPRR2E, CLCA2, LRRN2, NECTIN4, C6orf58, TAGLN, NMU, COLGALT2, KRT19, ADAM33, GALNT15, KRT4, RPTN, NTNG1, SORCS1, LGI2, AKR1B10, PAX7, SH2D2A, MMP17, NTS, MFNG, KRT6A, PRELP, CLEC11A, ANXA8, LCN10, CYTIP, INAVA, SERPINB12, IQSEC3, PADI1, RHOJ, SFN, IVL, KIAA1755, GIMAP5, UPK1B, KRT15, HES2, FHL1, FAM110B, NUDT10, ADCYAP1R1, CLEC3B, QRFP, FLG, SCGB3A1, ICAM3, SV2B, SDR16C5, RASL12, PPP1R16B, TMEM40, DIPK2B, DUOXA1, SLURP1, ANKRD18B, SPRR1A, APBA2, S1PR1, VEPH1, DQX1, CHRM2, SACK1B, SPTSSB, SPRR2F, SCEL, NACAD, DAPL1, SPRR2D, ALX4, TNXB, MYO7B, TGM1, MSC, CYTL1, C7, KLK13, KPRP, ALDH3B2, EVPL, GEM, JAK3, ST6GALNAC3, CEACAM5, S100A2, ESRP1, NNMT, RAPGEFL1, PKP3, PNMA3, TMPRSS11D, IL6, KLK10, SYNPO2, SPARCL1, ZIC2, CDH2, HHIPL1, CSMD2, ARHGEF25, MYOCD, IRF4, DSG4, CCL28, EBF1, ADH7, KRT24, CEACAM7, CRCT1, CD248, FERMT1, FGFBP1, MYO16, ALDH3A1, CYTH4, SERPINB13, CTSV, PPP1R9A, STEAP1B, LMOD1, SH3RF2, TLL1, CNFN, ADGRF4, UGT8, KRT6B, SPRR2A, HSPB7, CRYBG2, SELENOM, CCN1, KRT14, CYP2C19, COL14A1, REM1, RCSD1, ZNF185, GJB6, SHC2, CNR1, RHOH, GIMAP7, PPL, TMEM156, GNG8, PLS1, FER1L6, ITIH5, RASGEF1A, ADRA1A, CYP4F3, NXPE3, AOX1, RSPO1, SBSN, PDGFB, CADM3, HS6ST2, C1orf116, L1CAM, LYZ, PGLYRP3, KLK11, UBQLN3, C1R, TACSTD2, DSG3, SOX2, ITM2A, NR4A3, PERP, CACNA1C, CLDN5, PTGDS, KRT16, PLCL2, MMRN1, PSG11, SERPINB4, UNC5A, C1QTNF1, MUCL1, PDGFRB, SASH3, RANBP17, CLU, MYL9, TGM5, CHP2, GBGT1, PEAR1, TCEAL2, AOC3, LCE3D, MGAM2, PKP1, RAB38, ADGRF1, PDE2A, MGAT5B, AVPR1A, FABP5, ACKR1, C11orf96, CD7, KLK5, TSPYL2, NCCRP1, TXNDC8, LY6D, EFNA3, PPP2R2C, KRT75, ADCY5, ANXA8L1, FOXN1, IL20RA, PDLIM3, DSC3, ADM2, FCMR, DUOXA2, CILP2, CYP19A1, PSG9, LGALS7B, DYNAP, S100A9, NES, ARID5A, CPA4, ACTG2, TMPRSS4, CCDC85A, KRT78, SERPINB3, DSP, PLXNA4, PPP1R14C, KRT23, PDE3A, ATP2A3, MYEOV, SERPINB11, TNFSF14, LY9, SACK1H, LYPD3, WFDC5, ACTA2, RBPMS2, THBS1, CYP2C18, MRGPRF, WSCD1, CCDC154, DACT3, NR4A1, CYP2C9, NRXN3, C9, OVCH1, RHOV, PAK3, PPP1R14A, DSC2, KRT6C, RAET1L, CAPNS2, BNC1, FETUB, KLK12, DHRS9, ABCA12, ADAMTS4, SRPX, IRX4, SACK1A, DES, TMOD1, DACT1, WNT7B, GALNT17, SNX31, CCL19, TMPRSS11A, NUGGC, DENND2A, NGF, IRX1, KRT80, CALML3, KRTDAP, ADAMTS1, TRIM29, SLC43A1, CLCA4, FA2H, PKDCC, ZNF831, EMILIN1, ITGA8, B3GALT5, ADCY4, RHCG, POF1B, ATP13A5, P2RY8, SULT2B1, DSG1, ESPNL, CD244, SACK1C, PLA2G4F, FAM107A, SPRR1B, OXT, P2RX1, S100A14, CTSF, IL20RB, CSTB, NPY1R, SOX17, SPINK7, METTL24, COL9A3, KCNA3, AHNAK2, SOWAHB, GPX7, CORO6, PSCA, PLA2G4D, RAET1E, PLEKHN1, AVPR2, CHRDL1, SERPINB2, MGST1, GJB2, ECI2, KLK7, A2ML1, DEPP1, PSG7, SPINK5, SERPINB5, MAL2, CERS3, TRIM72, SPRR3, CALML5, GSDMC, GIPC3, IL36RN, ZSCAN23, KRT5, RIPK4, FDCSP, PIM2, AGTR1

Column: 41698_2026_1599_MOESM12_ESM.xlsx-Sheet1-SYMBOL
Genes (1093): AIP, TNKS, PCNX1, PCDH11X, C10orf62, RPS6KA1, FSIP2, KRTAP25-1, USP21, ACTL6A, TRIM55, DHX30, BCL7B, EHMT1, CFAP47, EGF, PITPNM2, SLC11A1, QRICH1, NEXN, MMRN1, ZNF70, ENPP2, SORBS2, TP53, BOD1L1, LETMD1, THAP4, CACTIN, GINS4, SLAMF8, BRME1, BMP15, YPEL5, USP10, RSPO3, CCDC92, ANK1, IFT70B, GPR161, ZC3H6, PCDHA11, EPHB3, BPIFB4, CDH1, APBB1IP, TENT4A, MAP1A, TBC1D24, CLDN19, ZFP91, NLGN4X, BSN, F2RL1, FRZB, FANCL, CHSY1, CNOT3, ZNF426, SPTB, SBNO1, HOXC4, GPR155, DISC1, MYLK4, SART1, PRICKLE2, TRIM72, ECEL1, DES, FERMT2, CDIPT, PRKCZ, CLIP1, PLB1, PSMD7, TMEM131L, ACSM5, TRPV3, VPS35L, CCDC141, SERINC5, OR10P1, DNAJB5, RBFOX1, TRIM56, DNAH3, ABCA12, ST8SIA5, LTN1, PMEPA1, GGCX, SLITRK6, ADARB1, EPAS1, TMEM38B, FGFR3, SH3RF2, HPS5, MACF1, GABRA5, ATP2B2, SLC20A2, NUTF2, NOTCH1, METTL25B, ZNF513, SLC13A4, ACBD3, DHX36, ZC2HC1B, TNS2, SH2D2A, PI15, C6, RPGR, MPO, LUZP1, PCDH18, CACNA1D, CCDC87, ZNF438, LRP1, FAM221B, NABP2, LRRC52, SH3KBP1, SH3PXD2B, KDM5C, MSS51, GJA5, KATNB1, ABR, SHROOM3, CHD6, ZNF532, NEFH, MICAL3, PCDHB15, SDK1, EXO5, PURG, ITPR3, AP5M1, VANGL2, GRIA2, ART3, KNDC1, RCBTB2, NF1, NPAT, ARG2, CYB561A3, TENM1, HSP90B1, CLASP2, NLGN3, CYLC2, BAG5, ASPHD2, VCAN, SOHLH1, ECSIT, PLEKHA4, ASB11, IGF2R, TSPAN2, ERAP2, SPTBN1, EDC4, SLC7A13, OSBPL6, MYLK, CGNL1, AMT, PAPLN, KCNC2, ENDOD1, LIG1, ARHGEF10, ZNF236, CRAMP1, SUSD6, HECW1, MMRN2, EFHD2, SFSWAP, ZNF112, TAP1, MIIP, EIF3L, MUC4, TEX44, DLX1, PTK2, COPS6, OR52M1, COL4A2, C3AR1, TTLL11, SI, POLG, KCNT2, TANC1, PGLYRP3, MAPK15, CCL17, ADAMTS14, PRRC2A, ADCY7, P4HA3, HRC, PCDHA7, WASL, CCR8, ZNF235, ZNF496, SLC38A6, MTA2, GSE1, OR2B2, EIF4G3, MARCHF7, ADAMTS9, FBXL3, RGSL1, DSG3, SCGB2B2, GOLGA2, NCKIPSD, AMELX, SZRD1, LRRN4, SLC7A14, GATAD1, TRIM35, MYO5B, ZSCAN20, NAV3, CILP, CIAO1, PCDHGC4, DSC1, TROAP, SOX13, TEX55, SMARCC2, RNPEP, AHNAK2, SLC6A4, SARNP, AMER3, P3H1, DNAH2, PTPN6, ZNF142, PLPPR5, PAX6, MAP3K13, DNHD1, CRACD, HEATR4, RARG, PTBP2, FEZF2, CEMIP, IL12RB1, ZNF649, SLC6A7, SCN5A, GDF6, DEPTOR, EPHA5, RYR1, VCP, GRIK1, ELMO1, SSH1, COPS5, ARID1B, NLRP2, KDM5A, ADA, ENKD1, RCC1, OR10H2, CGN, TCP11L2, KRT79, MFSD2B, INO80, STAM, ARID4B, PKP1, PC, KIF16B, DGKG, DDX43, TGM1, MAPK8IP2, SP4, SLC9A4, CKAP5, SLC8A1, TBC1D16, PKN3, CTTNBP2NL, CCN3, C20orf203, GNB1L, MGAT4B, TCF15, PEG3, HERC4, DMAC2, LARS2, PDLIM5, DDX42, UCHL3, PHRF1, HERC2, CLDN3, CPED1, CLUH, RAB3D, PNISR, SRRM4, ATAD2B, PLD2, TIAM2, DVL3, TCF3, CDKN2A, ZNF189, ENPP3, AMIGO3, POU3F4, LGMN, RSPO4, COL16A1, IKZF3, PRPF19, RNASE4, TRIO, MYT1, TAGLN, WDR90, AMPH, SLITRK1, CFAP43, TTC21B, PHAX, NAA11, KLHL9, AKAP1, C11orf24, CC2D2A, ARHGEF2, OR52J3, PRR23B, PROX2, KIF7, SLC12A6, ARMC5, NRG2, FTHL17, WDR59, KNL1, CRTC3, ZNF516, SHKBP1, MEGF8, DENND3, INSYN2A, TP53BP2, IKZF4, OBSCN, PIK3CG, DDI1, ABCC5, EIF1AX, LRRC7, HIPK4, THUMPD1, RAB11FIP1, COPG1, MT-ND1, PNMA8B, ITGB8, AUH, SLCO4C1, ZAN, MRGPRX4, TRRAP, CYTH2, DDB1, FSCN3, TPO, MYO15A, KDM1B, CASP8AP2, NDFIP2, KCNB2, NUP210L, RBBP8, PRRC2C, SKIC2, AHDC1, LRRC8A, RIPK2, TRIP12, ARHGAP45, IPO9, DSCAML1, MPP2, FHIP2A, ARHGDIG, EXTL3, TTN, THOC1, IGFN1, APOL6, DEPDC5, RIF1, KIAA1958, ATP2A3, KRTAP10-1, FRYL, GOLGA6L6, EEF2K, XDH, PLAC1, HSDL2, DHX33, GLE1, BCL11B, ZNF804B, VPS50, MOV10, TAF5L, AFAP1, TTLL5, OTOP3, MED6, SLC7A4, DEPDC1, FRMPD4, TMEM215, TNFRSF10D, TFE3, CSMD1, LAMA3, PLEC, GOLGA3, PTPRS, IGSF9B, RNF213, RYR2, PADI2, MARF1, PCYT1A, EYA1, UBASH3B, BBS1, MYO10, SLC35G5, DENND4C, SGCE, RYR3, MTUS1, AKAP6, ITPR2, RTN2, LOXHD1, CDH12, UBTF, PTPRO, SPMAP2L, ZNF76, SYNPR, KMT2A, SCUBE1, MEGF6, MT-ND4, SUV39H1, ZFHX4, UBR5, PRXL2A, PCDHA13, FLNC, SPATA31E1, SLC38A12, MUC16, NSMF, TMEM260, HUWE1, NSUN5, CDH8, RIPK1, PGAP2, CLCN6, CACNA1B, INTS8, PSG1, SELENBP1, DLC1, LRIT2, DSG4, NHSL2, CASZ1, LRIG2, POGK, PIK3R5, PAPPA2, KRT13, NFKB1, TACR3, GREB1, PKP4, ERBB2, WDHD1, OR5AU1, PPP1R27, INPP5F, CCKAR, PCF11, TBCD, SALL1, ALK, RUNX1T1, HDAC7, SLFN14, TAOK2, LRRC45, CPSF6, USP43, ATP13A2, RAB43, MMP12, AMY1C, PUS1, HRNR, PLCG2, ANKS6, TSHZ2, WDR35, SRGAP2, NAT10, CCDC127, XXYLT1, KCTD8, MECOM, NPBWR2, SCNN1B, ITGA10, PIK3CA, MPP1, WWP1, ZNF440, DDX3X, NFATC2, KLHL11, CRYBB3, PIEZO1, PPT1, OBSL1, ESS2, MYH9, SP2, OR51D1, FLG, TGM3, BAIAP2, SLC52A1, FKBP5, RAB3A, ZFYVE28, DOK3, DCLK3, POLR1B, ZNF224, JADE3, DCAF8, MAGEE2, ZNF267, LUC7L3, CACNA1C, FAT1, UGT1A4, CCDC6, DOP1A, SOCS6, SLC22A6, MAMDC4, CCDC134, MYO7A, KLK1, MMP17, NOL4L, PMEL, PLOD3, FUBP3, RBFOX3, GALNT17, DNAJC14, ACSM6, MYO9A, RIPOR1, DENND1A, PLXND1, OSBPL7, SLC16A13, DOCK7, SURF6, HSPG2, ABCA10, SLC5A1, SMG7, ADRM1, SPTA1, POLQ, ARHGAP20, STX11, TBX4, CCN4, IL31RA, PRR23C, PTPN14, FREM1, SOX1, TMEM62, ROR2, GRB7, ZSWIM2, OR6Q1, DHRS7, HMCN1, PHIP, CCDC144A, TMEM131, TIMMDC1, SNAP47, SLC27A1, ASAP2, MFHAS1, IL4, TMEM198, BTN2A2, CHD8, FAM169A, TONSL, NSL1, DISP1, RBM33, INTS5, HGF, CYP27C1, CCDC88B, ABHD16B, CD300LG, VAPA, ADGRB2, PCLO, SFXN4, DOK6, ADGRL3, CLDN2, EFHC1, SH3BP4, PFAS, IZUMO1R, UNC80, ITCH, NRROS, FMN1, CNOT12, SLC10A3, KIF1B, SERPINC1, CYP26B1, MAN1A1, SERPINA3, KRTAP23-1, CHD3, SLC71A2, PROP1, DVL2, TRAF2, SLCO2A1, RAD51D, NVL, SPATA31F1, MYL2, BACH1, ASB5, SYDE1, RRAS2, CD300A, CHRNA4, RBPJL, AASS, RAC1, ZNF669, CLK3, GSTCD, SIDT2, TBC1D8, ZFPM2, ODAD1, VNN2, SOBP, RET, COL13A1, GFAP, SIGLEC1, FLG2, SCN4A, AOAH, BCAS1, LRP1B, KIF1A, KCNQ1, LY75, KIDINS220, CXXC5, AVIL, WDFY4, RNF148, KIF4B, ADORA1, ZNF423, MTMR11, NBAS, WRN, CRABP2, THADA, PAPSS1, OR13C2, CAMSAP3, DDR2, KIF15, EZH2, VPS4A, PIK3CD, SLFN5, GRIN2B, PLEKHN1, ABCA9, PCDHAC1, TTC6, NOTCH3, CLCN1, CNOT1, SF1, EPN3, SEMA4C, RHBDL1, TSTD2, PRH2, PCDH12, STK39, SRR, MSL3, VWF, SAMD9, SMARCA4, AFDN, SLC8A3, ASIC3, KCTD19, DUSP16, GPR78, LTBP2, ADGRL1, NEUROD6, TOP2A, CFAP45, UGT1A9, EMILIN1, PCDHA12, BBS2, C5, CLU, BAHD1, GSPT2, UBXN4, PRPF40A, DMXL2, NCAN, REV3L, PLA2G1B, SHOC1, TP63, DCHS2, ADAMTS20, NSMAF, CDH9, NFE2L2, DOCK11, TMEM132C, TLN2, RNF44, UNC13A, MYF5, FOXF1, SIPA1L2, ARRDC4, PDS5B, MYOM3, YIPF2, SSTR1, ETNPPL, KPRP, NUP210, PLEKHG3, FBXO40, CACNG5, RALGDS, TGFBR1, ANKRD12, FBXO8, MYBPC1, ACAD10, KRT35, SLC39A6, TMEM26, UTP4, CNTLN, KLHDC7B, NUP107, USP40, SLC2A4, LILRB4, DSP, ADAMTS18, SCPEP1, TACC2, OLA1, PEG10, CELSR2, ZNF462, PDZD8, CATSPER1, TASOR2, STOML3, ZNF648, CLK2, CACHD1, RUBCN, SETBP1, TENM3, BARD1, TMEM163, C1QTNF4, EFCAB5, TLE1, ZFYVE9, TNIK, KCND3, GATA3, SCN1A, BRD1, ADAMTS12, PKHD1, VPS18, PDE3A, ADAMTS15, SUSD2, SZT2, RALGAPA2, SGMS1, STRN3, ZNF493, MIP, KIF21B, ENGASE, CLIP4, RBM42, STAC, ABCA2, OAS3, CEP104, AMPD2, MAX, TG, ERGIC2, UPB1, COL7A1, MAP2K7, ATM, NPPB, SNRNP70, KATNIP, MAST1, SEPSECS, TMEM63A, HYOU1, POLB, RNF20, PHF2, NNT, PRKG2, GCKR, DIAPH1, TENM4, MAP4K2, SLC2A1, RPUSD2, TBX6, GRAMD1C, TENM2, PRODH2, TMEM79, NCDN, TET2, ADAMTS2, NISCH, SLC45A3, CCDC30, UBR4, NEK1, NEK5, URGCP, COL1A2, CHRNB3, DIP2A, TENT5C, ARHGAP35, CIT, SLC5A4, SYNE1, DOCK6, SMAD1, SRCAP, B4GALNT4, NOP9, GUCY2D, SPPL2B, TTC7B, ZNF665, ANKRD17, TOP3A, DCAF17, CLTC, SLC26A5, GALNT6, PHF23, RICTOR, FOXO6, FADS3, LRP6, PHLDB1, LURAP1L, PCDH15, CLVS2, TOX, CDK11A, LYSMD4, HSPA4L, RELN, SLC41A1, SF3B4, CACNG8, TRIOBP, HSPH1, CLASP1, CDHR2, CHD7, DNAJC13, PYGO2, DCST1, SPMIP3, BAZ2A, JHY, MARCHF10, COBL, PGAP4, STX16, CDHR3, POU4F3, PPIG, PLD3, HS6ST2, GFPT2, NOP53, GAS7, KMT2C, NPIPB15, ALDH8A1, OR2K2, PACSIN2, ARHGEF18, ZNF708, GPR12, CHSY3, EFCAB7, EXPH5, MTTP, EGFLAM, MASTL, MLLT1, ATF7IP2, SYTL3, WDR87, SRRM2, SH3GL1, OR10S1, ZNF48, IFNGR2, SYNPO, NFX1, MLYCD, YME1L1, MYBPH, SACK1C, PODNL1, ITGA6, LRRC37B, PPRC1, IL1RAPL1, SNX13, WTIP, SETDB1, PLEKHM1, SIPA1L3, SMARCA1, PHKB, HJURP, SCN9A, ADCY9, PRDM6, FBLN7, FILIP1, PLCH2, HELZ2, RANBP6, LRP2, LPA, EPPK1, PCED1A, TPST2, BAIAP2L1, SMC6, OLFML2A, KYAT1, CHRM5, SAE1, PRAG1, SLC39A7, BCLAF3, NECTIN2, KDM5B, NFRKB, SRSF5, SLCO5A1, COL6A5, ZNF485, STEAP2, GJB4, USP11, SART3, KIAA1549L, HOXC8, CAMK2A, ZNF318, AKAP8L, DRG2, FBN2, ADAMTS1, NPC1L1, SLC26A1, PXYLP1, PDE8B, SPEG, MNS1, PDP2, CREB1, MUC5B, DSG2, DNAJC21, MMP24, NGF, PRDM13, ANGPTL7, MLLT3, FMN2, MBNL2, TMEM40, TRPM3, SAMD9L, SPTBN4, MAP4K4, MED16

Column: 41698_2026_1599_MOESM18_ESM.xlsx-Sheet1-Mito_gene
Genes (14): MT-ND4, TRNP1, MT-CO2, MT-ATP6, NR4A2, MT-CO3, MT-ND1, MT-ND4L, MT-ND6, MT-CO1, MT-ND2, MT-ND3, MT-CYB, MT-ND5

Column: 41698_2026_1599_MOESM20_ESM.xlsx-Sheet1-Target
Genes (8): GSK3B, CDK6, TOP2A, GART, EGFR, DHFR, NECTIN4, HDAC2

Column: 41698_2026_1599_MOESM21_ESM.xlsx-For_this_list_of_genes_make_a-Gene
Genes (20): PAK2, TTK, LIMK1, PRKCI, FASN, AURKA, PLD1, PGK1, FEN1, BUB1, CSNK2A1, CDK7, PKMYT1, PAK1, PLK4, ADAM17, CDK1, NEK2, APEX1, TAOK1
